Paper: PMC13588011
Gene lists read by software from the paper's tables and supplementary files (Rummagene). Names were converted to human gene symbols, whatever the organism studied; row order is not kept.

Column: ADVS-13-e11012-s003.xlsx-Sheet1-ID; ADVS-13-e11012-s003.xlsx-Sheet1-ensembl
Genes (184): ADAR, ADGRE1, APOBEC3F, APOL1, APOL2, APOL3, APOL6, ATP10D, BATF2, BCO1, BST2, BTC, BTN3A1, BTN3A2, BTN3A3, C1R, CACNG6, CASP1, CASP4, CASP7, CCL5, CD274, CD38, CDK18, CEACAM1, CEBPD, CIMAP1B, CLDN23, CMPK2, CNP, CRYBG1, CSF1, CTSS, CXCL10, CXCL3, DDX60, DDX60L, DHX58, DTX3L, EBF4, EIF2AK2, ERAP2, EXOC3L1, FBLN5, FBXO6, GBP1, GBP2, GBP3, GBP4, GIMAP2, GLI3, GPR68, GTPBP1, HELZ2, HERC5, HERC6, HLA-B, HLA-C, HLA-E, HLA-F, HOXB4, HSH2D, HSPA1A, HSPA1B, HSPB8, ICAM1, IDO1, IFI16, IFI27, IFI35, IFI44, IFI44L, IFI6, IFIH1, IFIT1, IFIT2, IFIT3, IFIT5, IFITM1, IFITM3, IL1A, IL1B, IL22RA1, IL23A, IL6, IRF1, IRF2, IRF7, IRF9, ISG15, ISG20, LAMP3, LAP3, LGALS9, LMO2, LOC728743, MAP2, MAPK8IP2, MDGA1, MDK, MICB, MOB3C, MOV10, MT2A, MVD, MX1, MYD88, NAT8, NFIX, NLRC5, NMI, NOS2, OAS1, OAS2, OAS3, OASL, OGFR, OPTN, PABIR3, PARP10, PARP12, PARP14, PARP9, PHF11, PIK3AP1, PLA1A, PLAAT2, PLAAT4, PLEKHA4, PLSCR1, PML, PRKD2, PRRG4, PRRT2, PSMB10, PSMB8, PSMB9, RASGRP3, RIGI, RNF213, RSAD2, SAMD9, SAMD9L, SAMHD1, SEMA3F, SHFL, SLC15A3, SLC2A12, SLC6A14, SMTNL1, SOCS1, SP100, SP110, SP140L, SPRED3, ST8SIA4, STAT1, STAT2, STYK1, TAP1, TAP2, TAPBP, TDRD7, THEMIS2, TLR3, TMEM229B, TRAFD1, TRANK1, TRIM14, TRIM21, TRIM22, TRIM25, TRIM31, TRIM38, TRIM56, TRIM69, TYMP, UBA7, UBE2L6, USP18, XAF1, ZBTB42, ZMYND15, ZNFX1

Column: ADVS-13-e11012-s003.xlsx-Sheet1-symbol
Genes (183): ADAR, ADGRE1, APOBEC3F, APOL1, APOL2, APOL3, APOL6, ATP10D, BATF2, BCO1, BST2, BTC, BTN3A1, BTN3A2, BTN3A3, C1R, CACNG6, CASP1, CASP4, CASP7, CCL5, CD274, CD38, CDK18, CEACAM1, CEBPD, CIMAP1B, CLDN23, CMPK2, CNP, CRYBG1, CSF1, CTSS, CXCL10, CXCL3, DDX60, DDX60L, DHX58, DTX3L, EBF4, EIF2AK2, ERAP2, EXOC3L1, FBLN5, FBXO6, GBP1, GBP2, GBP3, GBP4, GIMAP2, GLI3, GPR68, GTPBP1, HELZ2, HERC5, HERC6, HLA-B, HLA-C, HLA-E, HLA-F, HOXB4, HSH2D, HSPA1A, HSPA1B, HSPB8, ICAM1, IDO1, IFI16, IFI27, IFI35, IFI44, IFI44L, IFI6, IFIH1, IFIT1, IFIT2, IFIT3, IFIT5, IFITM1, IFITM3, IL1A, IL1B, IL22RA1, IL23A, IL6, IRF1, IRF2, IRF7, IRF9, ISG15, ISG20, LAMP3, LAP3, LGALS9, LMO2, MAP2, MAPK8IP2, MDGA1, MDK, MICB, MOB3C, MOV10, MT2A, MVD, MX1, MYD88, NAT8, NFIX, NLRC5, NMI, NOS2, OAS1, OAS2, OAS3, OASL, OGFR, OPTN, PABIR3, PARP10, PARP12, PARP14, PARP9, PHF11, PIK3AP1, PLA1A, PLAAT2, PLAAT4, PLEKHA4, PLSCR1, PML, PRKD2, PRRG4, PRRT2, PSMB10, PSMB8, PSMB9, RASGRP3, RIGI, RNF213, RSAD2, SAMD9, SAMD9L, SAMHD1, SEMA3F, SHFL, SLC15A3, SLC2A12, SLC6A14, SMTNL1, SOCS1, SP100, SP110, SP140L, SPRED3, ST8SIA4, STAT1, STAT2, STYK1, TAP1, TAP2, TAPBP, TDRD7, THEMIS2, TLR3, TMEM229B, TRAFD1, TRANK1, TRIM14, TRIM21, TRIM22, TRIM25, TRIM31, TRIM38, TRIM56, TRIM69, TYMP, UBA7, UBE2L6, USP18, XAF1, ZBTB42, ZMYND15, ZNFX1
